Source: Rummagene, which extracts columns of genes from supplementary tables. Genes are given as human symbols even where the study used another organism, and not in the table's order.

Genes (13): GSDMD, TOMM20, ME1, PC, MFN1, MDH2, GSDMC, GSDME, MFN2, ME2, MAPK8, MDH1, GSDMB
Column: Table2.DOCX-0-Name
Caption: Click here for additional data file

Paper: PMC10196025
